Gene lists read by software from the paper's tables and supplementary files (Rummagene). Names were converted to human gene symbols, whatever the organism studied; row order is not kept.

Genes (858): PPIL3, PA2G4, RNF31, CASK, NUP133, HAT1, POLDIP3, ATP5F1B, STK25, CELF1, RAB1B, ACIN1, CHTOP, S100A9, RPL29, HNRNPA3, RBM4B, RPL32, KPNA3, ZNF638, RTCB, PURA, HDGF, CCS, HNRNPR, RPL8, DHX29, SHMT2, PACSIN2, MRPL13, EEF1B2, RBM12B, ALDH2, PTBP2, RPS13, ADGRG4, PLGRKT, CSTF3, MMS19, RPL35, ATP13A1, CDHR3, A1CF, CTNND1, USP10, EIF3L, HSPE1, COL3A1, EIF2S1, DNAJA1, PABPC1, SYNE1, HNRNPDL, PSMD5, EIF4B, DDX1, SH3RF3, DCTN2, LIN7C, RPL22, DSC1, IPO4, RBM38, CRIP2, PEG10, NHLRC2, IGF2BP3, DCP1A, EIF2AK2, RPS20, UBR4, PCK2, SELENBP1, EIF3B, H3C15, SNX5, RBPMS, PFN1, KIF5B, RPL28, PDCD11, LDHC, GADD45GIP1, RAC2, PMPCB, XRCC5, ADSL, GC, NME2, SEMG1, RPS27, SRSF6, DNAJA2, STAU2, PCBP2, HSPA9, NAPA, MTHFSD, EIF1AY, MRPS7, PRKDC, ATIC, SAFB, DHCR7, ZC3H7B, MAPRE1, RPS19, CKAP4, SRI, EIF4A3, SHMT1, DCTN3, ZNF326, ETF1, PPIA, RPL21, CHERP, SMG8, TSLIG3B, CAPG, TIA1, UPF1, HSPA2, ATP1A1, KIF7, EIF4G2, EIF4H, CIRBP, U2AF2, LMNA, USP24, SPATS2L, FUBP3, ZC3H7A, HBS1L, WDR1, UBXN1, EIF3C, MAST4, PARP1, GMFB, HMGN2, HNRNPH3, SNRPD2, DCXR, FUS, GSPT2, TTF2, EEF1A1, PPP6C, PC, RBMS1, ABCF2, ACTC1, RPS27A, RPS6KA3, NCCRP1, RPL4, DDX39A, SEC14L1, GLOD4, RPS6, RAB2A, TXLNG, MAT2A, MTREX, NFXL1, DHX36, CTSD, DDX20, MYH9, RPL23, HNRNPA1, MRPL2, RPS7, SNX9, DMD, NME8, RPL27A, NOB1, HNRNPM, RPS8, PSMB5, ILF3, MEX3A, TSLIG3A, NUCLEOLIN, PDCD6IP, DAZAP1, ARHGAP5, KLC2, MACF1, EEF1A2, INPP1, PPP1CA, EIF3G, BKGD, RPS18, RTRAF, KPNA2, AIMP1, FKBP3, PRSS3, TPI1, EDC4, MYEF2, GAPVD1, MRPL44, PPP1CC, ZC3HAV1, SSBP1, BCLAF1, S100A10, RANGAP1, POLDIP2, NPM1, YWHAG, IGF2BP1, SERPINB4, TUBB6, GTPBP4, SCFD1, SMARCC1, SRSF1, KTN1, JUP, IPO5, ANKHD1, PKM, DUSP14, AHCY, PUM1, KRT71, MRPL15, GPI, SNRPD3, HSPA4, KIF2C, ESYT1, SACK1H, VIL1, FNDC3B, STAU1, DIP2B, ETFA, AHNAK, RPS2, L3MBTL3, EDF1, HNRNPF, CCAR2, EIF4E, PPA1, CEP170, RRP12, MOV10, PRMT3, TANGO6, ZNFX1, SRRT, PTBP1, OLA1, RPL17, ACSL3, NEDD4, HSPB1, RBMS2, LSM12, DDX17, ZFR, GEMIN5, H3-7, RPS27L, EIF2S3, AK3, DDX3Y, SARDH, CSTF2, AP3B1, NPC1, EIF4G3, TES, UBE2O, FASN, FXR1, CSDE1, RPS23, TLN1, UBAP2L, CCDC47, BRIX1, EIF3A, G3BP2, HNRNPD, CPSF7, TUBB2A, KHSRP, RPS3A, SPATS2, AKAP1, ILF2, RUVBL1, DDX21, QKI, KRT84, SSB, G3BP1, TRIM28, CORO7, EIF3H, PRRC2C, RPL15, TM9SF2, MPHOSPH10, YWHAB, PUM2, USO1, HSP90AA1, VBP1, OASL, EBP, WARS1, BZW2, UBC, THRAP3, PRRC2B, HNMT, PTBP3, ERH, TNPO1, OSBPL9, FMR1, PPP1CB, ALDH1A1, RPL27, ALYREF, VIM, CCT3, TBCB, MYBBP1A, MTHFD1, CPQ, ACLY, ACAA2, ZCCHC3, ATP2A3, LRPPRC, GRSF1, DDX6, HNRNPA0, ANXA5, KRT27, COPA, HNRNPH2, WDR77, PNMA3, TUBA1C, RPS11, ABCF1, THOC6, STRN3, MRPL37, TRIM25, SRC, FXR2, HMGB1, PIR, APEX1, TAF15, CFL1, ANXA1, PGK2, BTF3, ACO2, SF1, LRRFIP1, OSBPL8, SERPINA12, MRM2, FLNA, EIF2A, ACP7, MSI1, GFPT1, RPL19, ALMS1, ATXN2, CKB, PMVK, WNK1, FUBP1, MRPL4, HNRNPU, PDAP1, EIF4A1, EEF1D, DYNC1H1, CSTA, APOBEC3F, ARAF, UPF3B, LYZ, PEBP1, DCD, HNRNPC, TMEM33, LARP4B, CNOT2, SRSF5, RPL5, SUGP2, CFAP99, AGO1, GSR, CRB1, CRMP1, EEF2, GIGYF2, GART, TOPBP1, KIF21A, TARDBP, RPS14, HNRNPL, MRPS5, EIF3M, MBNL2, EZR, NUDT21, AGO2, HNRNPUL1, GGCT, ANXA4, ARF5, AFAP1L1, H3C1, GAPDH, RPS15, HNRNPA2B1, SPTBN1, IGF2BP2, RPS16, RPS24, MSI2, MYH14, PCBP1, PYGB, AP3M1, SRRM2, LRRC47, STAT1, GALNT1, PTK2, MOCOS, PAFAH1B2, MRPS18A, PTPN1, SLIRP, DSG4, RAB6B, NAP1L1, GCN1, VPS35, XRCC6, TOP3B, TRIM56, SERBP1, NONO, XPO1, FLNB, ACSL4, MRPL16, BICC1, CAMK2D, SND1, TIAL1, DDX3X, LSM14A, EIF3J, COASY, ABCE1, MAP1S, MRPL43, DSG1, KHDRBS1, SRP72, MKRN2, OPRPN, YTHDC2, RPL22L1, SRSF7, SYNE2, PRRC2A, PSAT1, NHERF1, C1QBP, CNN3, PYCR1, CAPRIN1, MARF1, LSM2, ZC3H15, DDRGK1, FLNC, HSPD1, TRAF2, DHCR24, PFDN1, RPL13, DAD1, MAP4, YBX3, CARHSP1, SQSTM1, RALY, DDX19A, RPL18A, HSPA5, YWHAQ, SRSF3, FAF2, EEA1, EML4, PDLIM5, GIPC1, CAST, RAB7A, CLUH, ACTN4, EIF2S2, RBMXL2, ELAVL1, PRDX3, ATXN10, DNAJB1, RACK1, PDLIM7, GSPT1, RPL14, RPLP2, MADD, RRBP1, HNRNPAB, PPP1R3A, PLCG1, TOMM34, SURF4, RBM14, DCP2, COL1A1, DUSP3, YBX1, RAB5C, TGM1, RAB6A, TBCA, ACOT1, PCBP3, YWHAZ, NEK9, RPL3, ST13, CAPZA1, NEDD4L, H2BC9, SRSF2, WDR12, TUBB3, RPL31, ACOT2, DHX9, EEF1G, HINT2, ITGB7, ARIH1, UGDH, NIN, STRAP, MAPK1, RPL11, NUDC, NFX1, FARSB, GIGYF1, SRP68, PMM2, PSPC1, BZW1, TRA2B, ACTR2, KRT81, TKT, LIMS1, SEPTIN7, HSPA4L, MARS2, AGFG2, DDX60, EIF3F, RAB10, DYNC1LI1, RAN, SKIC2, CNN2, PRPF19, IFT25, TRANK1, HMGCS1, RPSA, PGK1, DDX5, SH3GL1, SMG7, CALM1, CPS1, PAK4, RAB6D, EIF3E, HNRNPUL2, ABCF3, HNRNPH1, CLIC1, POLR2H, HNRNPK, DHX30, BUB3, GK, CYP51A1, ENO1, EIF3D, RSL1D1, SARNP, CKAP5, ADAR, NAP1L4, GDI2, BPIFA2, USP9X, NCOA5, HINT1, MYH10, TRA2A, DNMT1, HNRNPA1L2, SEMG2, SMS, PELO, RPS4X, TUBB4B, RBMX, RANBP1, PRMT1, VCL, PGD, TJP2, COPB2, TRIM71, GEMIN4, SRP14, SERPINB2, RPUSD3, TBL2, PRSS1, KRT25, RBM3, HNRNPCL2, EDC3, NUFIP2, STOM, PUS1, RPS5, EXOSC3, STIP1, PTPN11, KPNB1, RPS26, PYCR2, ARAP1, PTDSS1, GLG1, PABPC4, BLMH, CPEB4, MRPL11, RPL23A, CRKL, PATL1, SAFB2, EIF3K, PURB, CACYBP, AIMP2, ARF4, RBM4, ADH5, TUBB2B, YTHDF2, PRDX1, UBE2L3, MCRIP1, IDH1, RDX, GNL1, CS, EIF3I, MYL6, ALOX15B, ADISSP, ACAT2, SERPINB12, EPRS1, EPS8L2, KIF1C, UBAP2, EIF4A2, RPL24, CAPZB, PFDN5, CSNK2A1, WDR43, SEPTIN2, LSG1, SNRPA, LAP3, CNOT1, CDK1, EIF4ENIF1, CCT2, LARP1, TPT1, FTSJ3, DKC1, ALDOA, UPF2, NTPCR, FAM120C, FADS2, FBL, ACTG1, MRPL22, HSPA8, MRPL23, RBM47, MRPL27, H4C1, COPB1, CDV3, EIF5, MBNL1, HDLBP, PABPN1, RPS10, SMC2, IDH2, PUF60, PARP12, VPS4B, TAGLN2, RPL34, CTTN, VARS1, FDFT1, CCT8, MATR3, RPL30, CEP162, ATP12A, LIN28B, PIP, DHX57, PRDX6, LDHB, TUFM, PARK7, LSM5, EIF5A, RO60, H2BC3, ACTB, AKR1C3, ALDH18A1, SYNCRIP, HELZ2, TUBB, LSM1, FAM120A, EWSR1, CCT4, EIF4G1, FAU, LARP4, CNDP2, RPL7A, MRPL20, ANXA8L1, NIPSNAP1, FABP1, GSTP1, MDH2, G6PC3, KRT16, RNH1, RPL6, NCAPD2, SPTAN1, NUMB, DNAJC7, U2AF1, RPL12, EIF1AX, KRT40, RPL7, LASP1, SFPQ, MRPL28, LRRC15, WNT1, METAP1, ATXN2L, CNBP, VPS36, RPS3, ASCC3, AGL, TADA2B, CNOT3, DDX39B, LRRC59, SRSF9, RPS17, VAT1, CORO1B, SHFL, SPECC1L, SF3B2, PDLIM1, IQGAP2, BOLA2, CLTC, RPL26, CBR1, CAND1, LARP1B, SRSF10, SNRNP70, ANXA2, U2SURP, RPS12, UBA1, MTDH, YTHDF3, SEPTIN10, COPG2, CDC37, SNRPN, RPS9, HSP90AB1, FEN1
Column: pr3c00506_si_003.xlsx-MetaAnalysis-Gene_Name

Genes (1952): PSMC4, S100A8, NARS1, PSMD5, NNT, SACK1H, HMGA1, MATR3, NME2, ECI1, GMPS, BLOC1S2, RPS21, SLIRP, NUDT5, ALDH2, CST6, ATP1A1, PLIN2, SERPINA3, MYH1, A2ML1, UTRN, SMC4, RAB27A, EEF1E1, FTSJ3, RPL7, KRT33B, PDCD11, SSR4, LRRC15, EXOC8, PSPC1, AIP, ATP1B1, EIF2S3, EXOSC9, MTREX, UPF1, HNRNPA3, ASAH1, G6PD, AP2A2, NUP35, SERBP1, GOLGA4, PRSS1, FUBP1, DIP2B, NEU2, KPNA2, APRT, RPS26, RBM25, HLA-DRA, CPSF6, ARL1, KRT13, CALML5, GOT2, SCAF4, RPS15, RPL12, LIMS1, RPL9, TPT1, FASN, SNRPB, DNM1L, GEMIN4, S100A14, LSG1, RPS4X, TWNK, RAB21, TMPPE, TRUB1, GOLT1B, TPI1, HAL, HNRNPD, TOP2A, AIMP2, SNRPA1, RPL13, PPIF, IARS2, PMPCB, MGST1, KTN1, DNAJA3, GGH, EDC4, TARDBP, RPN2, LACRT, MT-ND1, RAD50, MYL6, CRELD2, ATP6V1E1, CKB, RTCB, CORO7, ECHS1, HSPH1, TMPO, MCCC1, PMVK, UQCR10, AKR1A1, MADD, MED14, PDHA1, CLPX, RBM47, PAFAH1B1, PCK2, NCAPG, ELP1, TCAF1, DOCK7, FAM120A, ATP13A3, RSU1, PLAA, SF3A2, MLEC, FN1, SUPT16H, PTPRA, VPS4A, HNRNPU, FKBP1A, PALLD, TM9SF4, FH, PRPF6, PSMB6, H1-0, RPL35, SEC23A, C8orf33, ALDH1A1, FKBP8, NASP, FKBP11, SDR9C7, TMEM39A, TIAL1, CYP51A1, HNRNPH2, G6PC3, AHSG, HDAC2, S100A10, PMM2, NUTF2, MYDGF, NDUFV2, FARSB, KRT84, RCE1, H2AC21, TALDO1, KLC2, KPRP, TSFM, KNTC1, LSM6, MYO6, KRT19, DIS3, CAPZA2, FNDC3A, UFM1, ARPC1B, ACTR3, EVX2, CSDE1, MDH2, RPL38, SCCPDH, TACC3, COPB1, SH3RF3, POLDIP3, HNRNPR, HNRNPH1, PKP3, CHCHD3, TXLNG, CAPZA1, EIF2A, FGA, ATG3, PTPN1, CLU, NDUFB5, CCDC86, MAPRE1, GNB1, TM9SF2, IGF2BP1, CDK1, CTNNB1, ATP2A2, CST1, SERPINA12, TMEM33, LSM12, FLNC, SPRR1B, PRDX5, PRKACA, LSM4, EPPK1, SNTB1, MCM4, PSMA5, TUBB6, EIF3A, FGG, FLNA, TXNL1, SMARCC2, DHX30, GAPDH, NUP160, OSTC, TCP1, AZGP1, MCCC2, CDA, EIF4E, PDHB, FGB, DPP3, MACROH2A1, PAIP1, CDH16, TPM4, EIF4G3, LCLAT1, QPCT, KRT31, KRT10, RPS27L, RBM3, NCOA5, HNRNPF, GBF1, SEPTIN9, PTGES3, SRP14, FASTKD2, RRBP1, VARS1, MED19, KIF1C, KRT5, YIPF5, CWC15, TM9SF1, HSP90B1, G3BP1, STOML2, PKM, ELANE, CCT6A, ARAP1, CERS2, ACOT7, WNK1, ARF4, DIAPH1, TMED4, YTHDF2, VKORC1, DBN1, VPS36, PLEKHA5, CRMP1, NEDD8, PHGDH, VAT1, CPSF3, LYPLA1, TUBB4B, SRPRB, PATL1, EIF3B, ARIH1, CCT5, ALOXE3, VDAC2, FDFT1, KPNB1, RAB8A, CLIP1, RTN4, COL1A1, PSMA6, LSM14A, AP2B1, HEPHL1, CSK, CALCOCO2, SGCE, HSPA9, SERPINA1, SNRPA, PSAPL1, KHDRBS1, USP9X, ASCC3, UBAP2L, SNRPD2, TTF2, NPR2, DCP1A, CPA4, HDAC6, LRCH3, TUT7, DUSP3, LNPK, SNRPE, TCOF1, YOD1, KRT79, PRDX3, AHCY, SCYL1, EML4, EIF3E, ALDH1A3, RTRAF, TMOD3, CLINT1, FADS2, PYGL, COL6A3, VPS26A, ST13, MUC5B, EPB41L2, PTDSS1, SRSF7, RAB18, VAPB, PRXL2A, SLC75A1, PPP1CC, SEC31A, DHX16, ACTC1, EZR, RNASE7, PKP2, LBR, SACM1L, ZCCHC3, RPA1, RPS3A, ARG2, DAD1, SERPINH1, PUM1, U2AF2, CCDC158, LIN28B, KRT35, GIPC1, ACADVL, HNMT, TNPO3, ZNF638, PCMT1, GOT1, MPST, SSBP1, SLPI, SAFB, ATL3, DDB1, POF1B, LASP1, MYH2, UQCRC2, FIP1L1, KRT76, RPL18, DEK, ADSL, B2M, IPO7, PDCD10, HELZ, NCKAP1, PPFIA4, IDH2, CCNK, LUC7L3, SRSF1, CARM1, YIF1A, YWHAQ, CST5, PNPT1, RABGAP1L, PSMB4, ALB, ERP29, STX7, PSMA7, SLC2A1, PFDN1, MTCH2, NOLC1, NDUFA8, AGFG2, COMT, GARS1, DMKN, NUP210, LMAN1, SEC14L1, ANP32E, SUCLA2, EIF6, DLAT, BUB3, SLC7A5, TCHH, GSS, KLHDC8A, ANXA7, API5, KRT4, DYNLL1, ATP6V1A, IDE, MAST4, MSI1, ARPC3, PRDX4, SPECC1L, HEXB, SLC25A6, SOD2, DLST, HYOU1, TMX1, RPS23, FAS, HSPE1, CIAPIN1, PDLIM1, COG3, RPL11, RBMX, IMMT, CATSPERD, SPRR2A, RPL4, TST, RPS25, NAA25, CLTA, RHBDD2, OTUD4, BOLA2, FABP1, SNX9, VASP, DECR1, CELF1, RPL3, SMG6, SOAT1, SEC16A, COPA, ABCE1, YLPM1, COX7A2, STRN3, SQSTM1, CDC37, VPS35, EXOSC3, HADHB, RALY, TFRC, CPNE9, AGMAT, CSTF2, SEC23B, CPNE1, SRSF2, CDK2, DKC1, ATP6V0D1, NCAPH, PABPC1L2A, WBP11, YTHDC2, DPYSL2, RPL31, RPS9, SF3B3, PURA, DDX47, SEC24A, NCCRP1, EIF3F, ACTG1, ELP3, S100A7, STMN1, BSG, KRT28, TKT, STOM, UGDH, RPS6KA3, CNN3, RAB43, CPNE3, WARS1, PPFIA1, TUBB2A, VTA1, TFCP2, RBM4, PARP14, GEMIN5, RAB25, CDK5RAP3, RHOA, PUM2, DCP2, SEC63, RNF214, SRSF6, PUF60, VPS16, CDSN, RPL22, RDX, PYGB, OTUB1, SLTM, PSAP, ERGIC2, ACP3, ALDH3A2, RPN1, EBP, MAGEB2, ACADM, HPX, DCTN2, BRPF1, ETFA, MAOB, ELAVL1, CYCS, SNRPF, SF3B2, SERPINB3, CCT8, RNH1, TMEM205, GART, OXSR1, RPL7A, PSMD10, FUBP3, SLC16A3, SCGB1D2, YTHDF1, BKGD, LORICRIN, SEC11A, ATIC, ZNF598, DDX18, MIF, IFT25, PPIA, RPS3, PRPF40A, PEG10, ACSF2, NEDD4L, CAMK2D, DNAJC7, ADAR, SART1, PCBP2, AP1G1, PREP, MT-ATP6, CTPS1, YBX3, NCAPD2, LAMB4, NDRG2, EIF4ENIF1, ATP6V1B2, CRYZ, SARS1, CCT2, ALDH7A1, SPINK5, OPRPN, ATXN10, BLVRA, SKIC8, HSP90AA1, AK1, LRRC59, TPP2, NIPSNAP1, THOC2, EIF4B, AHCYL1, EEF1A1, LRRFIP2, TMED5, RBM12B, FNDC3B, PZP, SSR1, NAPG, PON2, ACTN1, HNRNPM, GTPBP1, SF3B6, RAB32, AGPS, DTYMK, PSMD13, SSB, KIF7, NDUFA11, IL36G, PTCD3, PIK3CG, TDRD3, PCM1, TMED9, TFG, KRT32, NAMPT, GOLGB1, LPCAT3, PSMD2, ADSS2, KRT1, PSMD3, RPS5, TPR, DDX39B, RNPS1, RPL32, TUBB8B, ADGRG4, LUC7L, NUP93, RPL36A, LCN1, TPP1, ACAT1, ACP1, PDLIM7, SUMO2, GBE1, HNRNPL, CTNNBL1, DDOST, PSMB1, NCKAP5L, TAX1BP1, POM121L2, EIF5, KRT75, ARF6, SUPT5H, KIAA1586, CLUH, SRSF5, TBL3, PPIG, NXF1, GSDMA, ANXA1, TPM3, NUDC, EXOC1, RPL24, HUWE1, PSMC2, NACA, AKR1C2, KRT6B, ENAH, UBE2O, SF3B1, HACL2, EIF3L, ABCD3, KRT33A, TNPO1, SOD1, SMG7, PIR, NOP2, TXNRD1, SYMPK, KRTAP3-1, NUCB2, HMGCS1, SERPINB2, ABCF1, CTPS2, COX4I1, RASAL3, DNAJA2, PSMD14, SMC2, PIGR, PPP1CA, TXNDC5, RAB10, DMRT1, LDHA, GPD2, TMEM106B, NSF, DHX57, CYFIP1, SFPQ, DYNLT1, TTLL12, SEC24C, TNS1, ZC3H18, YARS2, ATP5PO, RBM12, AGO2, PPA1, DMBT1, ATP12A, KRT74, NRAP, PLEC, MYO1B, HNRNPK, ACTA1, FSCN1, CDC5L, KRT27, ACSL4, ELOF1, HMGN1, RPL6, APOB, PNP, HACD3, NQO1, MCM2, DCTN3, HNRNPAB, M6PR, RPS14, KRT24, CGN, LUC7L2, CSE1L, SCAMP3, PDIA4, EVPL, KRT18, AP3B1, CENPE, RBBP4, COPG2, SERPINB12, PRRC2B, NOB1, ERP44, CDV3, CAST, PACSIN2, BPIFA2, MYO18A, PPIH, LARP1, MGST2, MBOAT7, PPIL3, TRA2B, ASNS, NONO, COPG1, CST3, XYLB, SEMG1, CDC42, HECTD1, CTSG, SEC13, DDX20, RPLP1, KIF21A, PSMA2, SLC37A4, PRDX1, TMEM109, HNRNPA1, BPNT1, EPHX3, FXR2, PABPC4, APEX1, RPS8, NAT10, UBE2N, ACTN2, VAPA, TMEM167A, CSTB, AARS2, SNW1, LPP, CORO1A, TYMP, RAB14, ANKHD1, RAB2A, CALML3, GNG12, AP1B1, SASS6, COPS3, SCD, POLR2H, RCN2, KIF2A, FAHD1, TRIM29, RPL19, CKAP5, U2AF1L4, TOLLIP, TFAM, ATP5MG, SLC25A5, PTBP3, EIF3J, PRPF38A, H1-4, PLS3, PLA2G4E, RPL35A, SELENBP1, MIA3, NUP133, NAP1L4, SKIC2, MRPL40, AKR1C3, LMNA, CTSC, UBXN4, PSMF1, STRAP, ZNF207, HSD17B11, NUP214, LARS1, AIFM1, RPL8, EIF4G2, KRT8, PSMD12, RBMXL2, GTF2I, MBNL1, SERPINB5, SPTLC1, CLASP2, SLC67A1, CAMSAP3, ACAA2, NSDHL, GDI2, WTAP, COG2, BPIFB2, PRPF19, SAMM50, TRMT10C, PMPCA, KRT2, IMPDH2, HNRNPA0, NME1, EI24, GYS1, RAB3GAP1, TES, TIA1, PRR4, SCFD1, EIF1, AKAP1, RSL1D1, ANXA5, NUGGC, CIP2A, USP10, PRP4K, CAPN7, CTSA, HSPD1, CCT4, DSG4, RDH11, ATP2A3, TUBA1C, RAB13, MCM7, ECH1, TF, HSP90AB1, SCGB1D1, PTK2, HADHA, TXLNA, SMG5, TMSB10, LMNB1, ACAT2, XRCC5, RAB7A, TOP3B, TMED7, NUP107, TRMT112, MMS19, USP39, VPS13C, RUVBL2, CAP1, GK, TREX2, HLA-A, KRT6C, NUP205, OSBP, HP, BOLA3, NLE1, AMY1A, MYH9, PFN1, FXR1, SNRNP40, PRKRA, EWSR1, NDUFS3, CEPT1, TXNDC17, ECPAS, CROCC2, RPL36AL, KLK6, HARS1, PABPC1, NOL11, PAK2, CHORDC1, TMEM214, CAP2, CIRBP, GALK1, SMN1, AARS1, RPL28, EIF2S2, ARHGAP1, POTEE, ARCN1, NUBPL, RAC1, TECR, S100A9, PRRC2A, DSC3, KRT16, TRIM26, HTT, EXOSC10, ANXA6, GAPVD1, ADD1, CAGE1, EIF2S1, PRKDC, CREG1, HNRNPUL1, SUB1, TJP1, FEN1, TXN, CKAP4, RBM26, TANGO6, SERPINB1, SAR1A, CAPRIN1, ZC3HAV1, HSD17B10, HM13, MAPK1, SLC16A1, DTD1, AIG1, DHCR7, FAU, ATP5F1B, OLA1, AFDN, ERO1A, LHFPL2, DEGS1, PHB1, ACO2, EIF3I, PHOX2B, NOP56, SF1, YBX1, TRIM56, AGFG1, RPS6, CDH2, SLC1A5, SRPRA, DUSP14, EIF3M, HDGF, GLG1, DARS1, MCM3, ZG16B, DHX15, A1CF, ADH5, VIL1, AHSA1, TBK1, LTA4H, CKMT1A, CSRP1, RPL15, RPS7, NADK2, XRN2, PSMB5, CYB561D2, RFT1, PLOD1, SON, STEAP4, KPLCE, SRSF4, IGF2R, MACF1, GIGYF2, TOPBP1, VDAC3, STT3B, YIF1B, AIMP1, DTX3L, PDIA6, C3, IGF2BP2, MYL11, RUVBL1, TIMM44, CRYAB, JUP, THOC6, DDX27, SF3A1, KEAP1, PKN2, PRPH, DDX17, RCC2, SSR3, MTHFD1L, PC, H3C1, OSBPL11, RPL21, PHLDB2, RPS11, PRKAR1A, CBR1, CSPP1, SEC61A1, GMFB, PCCB, LGALS7, SRRM1, RPSA, LETM1, AGO1, DYNC1LI1, CNDP2, PSMG1, HSD17B4, COX5A, PDLIM5, POR, KRT85, TGM5, ZC3HAV1L, MT-ND5, EGLN1, COASY, CANX, DSG2, H1-2, PTGR1, MYBBP1A, CTSV, USO1, PSMD8, EDF1, CKAP2, ZYX, SMARCE1, MT-ND4, RPL10A, MOV10, KARS1, RARS1, KRT34, SEC22B, CRB1, TTC34, SLC25A13, EIF3C, AP2A1, TRIP10, PAICS, EHD1, DDX42, NUFIP2, SESN2, KRT23, SPTBN1, SPATS2, CTTN, EPS15L1, HBB, CTSD, CAPN1, RPL5, LARP4, TUFM, SHMT2, SRSF3, RPS15A, PLA2G4B, EIF3D, FCGBP, YWHAZ, HNRNPA1L2, SPCS3, SYNCRIP, MAT2A, LDHC, S100A11, KRT86, TNS3, CSNK1A1, PSMB3, IDH1, DCXR, GLUL, MSMO1, LRPPRC, OSBPL9, TM9SF3, GGCT, FLNB, KRT15, RPL13A, NPEPPS, ATP5ME, EIF3H, ENO1, CASK, PIGU, DHCR24, SMR3B, CCNB1, APMAP, DAZAP1, PA2G4, DHX29, SLC25A11, PLCG1, PPIB, ROCK2, SFN, OAT, YWHAB, CACYBP, TRIM25, HNRNPDL, PAWR, HMGB1, LDHB, DNAJB11, TOP1, RANGAP1, VDAC1, MTPN, VWA8, ATAD3A, FERMT2, KNG1, SMARCC1, GSPT2, PARK7, CBX5, CALD1, TMEM263, FARSA, USP14, FKBP3, RPS29, MAP4, ZC3H7A, HIGD1A, GDA, BRIX1, CRKL, JCHAIN, S100P, ANXA2, USP24, TGM1, EEF1B2, TJP2, SRP9, DSG1, TUBB3, SMU1, CCS, GSN, FMR1, CAPZB, DCP1B, KIF13B, SEPTIN11, CS, PYCR2, UBE2M, TUBA4A, GLB1, ATXN2, KRT73, IQGAP2, ZMPSTE24, SPTBN2, SMS, RPS17, AFG3L2, COPB2, ATP5F1C, COPE, EEF2, FUS, MYH4, CYC1, NDC1, RCC1, CFAP73, MOGS, ALDOA, RPL14, ALOX15B, ETF1, ACTB, PCYOX1, EIF5A, TOMM40, KRT7, XRCC6, HSD17B12, IDH3A, RO60, RPLP2, LSM14B, CPS1, PTPN23, TLN1, LARP4B, STAM2, ETFB, SCGB2A2, KDM2A, ALDH18A1, DHRS7, OAS3, KRT14, SLC35B2, ATP5PB, ME1, CMPK1, ATP13A1, RPS24, RPL30, PURB, SBSN, DSP, SNU13, EIF1AX, CENPV, ELOVL1, H1-3, FLG2, DHH, IGF2BP3, PHB2, GLO1, ZNFX1, ALAD, MAP3K20, STS, CALR, SF3B4, NPLOC4, SETD3, LSM5, DDX46, LIN7C, ISL1, HMOX1, CNN2, EEF1G, PDIA3, RPS27, HRNR, ARHGEF40, LRRC40, DNAJA1, TGM3, MCM5, FBL, RAB6A, NSUN2, MCM6, KRT71, DCTN1, CORO1B, ARAF, BCAS2, UQCRC1, KLK10, GPKOW, SRSF10, TAGLN2, CTSB, IMPA2, DERL1, ACP7, KRT9, PTBP1, AMPD2, PSMB7, CP, APOA1, ELMOD2, PRPS1, CEP170, MAL2, SPTAN1, CCT7, RC3H2, CAD, P4HB, GC, TRA2A, ASPRV1, TMEM43, BPIFA1, ACSS3, XPO1, SORD, GLS, NOP58, AKAP8L, MYH10, SUGP2, KRT25, EGFR, TRAP1, LSM7, LMAN2, AGL, PCNA, DBI, CORO1C, UPF2, STIP1, SNRPD1, CRISP3, CPSF7, KRT78, ARPC2, RPL17, SPRR2D, RPL27, COL1A2, EIF5B, USP5, TMEM165, GFM1, DNM2, HSPB1, HGS, PELO, ACTBL2, PPHLN1, RRM1, FABP5, UBQLN1, EIF4A1, PSMC5, KIF5B, CLTC, MYH14, ACTN4, CMAS, MRPL16, ACTR1A, ACOT9, LAP3, PABPN1, CTSH, LCP1, U2SURP, DRG1, GSTO1, TDRD15, EIF3G, BZW1, HSPA5, KRT77, BCLAF1, ACTN3, CTNND1, ESD, WDR35, NCBP1, FADS1, UBE2V1, SUGT1, PSMA3, DNMT1, QARS1, NPM1, NUCLEOLIN, STAT1, PGAM1, FLG, AGR2, HDLBP, PRPF3, GSR, NUDT21, A2M, CALB2, NAP1L1, RPL29, ELOVL5, MTTP, TLN2, SRI, DERL2, FOCAD, TMED10, PEBP1, RPS12, UFL1, TMX2, FLII, PDCD5, ERAP1, POLDIP2, ATP1B3, IARS1, GLRX3, PPP2R1A, GBA1, DDX39A, HACD2, PRMT5, TOP3A, MAP1B, DDX21, RPL37A, UPF3B, DYNLRB1, EDC3, RPL10, SERPINB4, WDR77, RPL18A, TSLIG3A, ARPC4, SNRPB2, YWHAH, PYCR1, MDH1, KRT80, PGM1, PSMA4, ATP2B1, DYNC1H1, SNRPD3, GDPD3, TMEM147, RPS28, PIN1, FDPS, YTHDF3, CNBP, PGD, PARP9, TOMM34, PGAM4, MPDU1, PQBP1, CDHR3, SYPL1, SRSF11, COX5B, MTAP, LGALSL, ARHGAP35, IST1, SMG1, APEH, KRT82, RDH12, IVL, ACSL3, ACAA1, RAN, TCERG1, SAFB2, NDUFA13, RPLP0, APOBEC3F, CKM, LGALS3BP, STAU1, PSMD1, KRT39, DDX6, SEPTIN2, TUBAL3, SHTN1, SNX1, STAM, CPNE2, PTPN11, YWHAE, CASP14, AFAP1L1, SSRP1, XRN1, PDXDC1, UNC45A, IPO4, PSMC6, BCAP31, DDX5, LCN2, PDCD6IP, FAF2, RNMT, ISOC1, TUBB, DNAJB1, ALKBH8, CNOT1, CST4, SPCS2, PAFAH1B2, H2BC18, DHX36, SRRT, ASPH, GM2A, AAAS, AHNAK, GRSF1, BLMH, MAP1S, ALYREF, NHERF1, PNN, ALDH9A1, SNX2, SEH1L, IMPA1, SRSF9, S100A16, PLD3, PRDX2, RBM39, HSPA8, TAF15, PARP1, ACTR2, RPS2, CEP131, VKORC1L1, AP3D1, HELZ2, UBA1, HSPA4, RAB3B, RPS10, URB1, EPRS1, AHCYL2, BTF3, AK2, DLD, SARNP, QKI, CHERP, SEPTIN7, ANXA3, DUSP9, HNRNPA2B1, NPM3, C1QBP, MTDH, PSMB2, RANBP1, UBR4, GDI1, FBLL1, SMC3, G3BP2, FKBP4, ADIPOQ, ACADSB, NFKB1, PDAP1, HINT2, DYNC1I2, LONP1, SNX5, SNRNP70, SGIP1, STT3A, MAGOH, APOD, HMGN2, LYZ, TRIM28, TRAM1, LSM1, AP1S1, YARS1, UBE2L3, NMT1, H4C1, VCL, ARHGDIA, BZW2, PIP, IPO5, RAB8B, PSMA1, KLK7, SERPINB7, ALOX12B, MT-CO2, EEF1D, DSTN, TBL2, CAT, SNRNP200, RPL27A, RAB1B, H1-10, SAP18, AGMO, PRDX6, EIF2AK2, PLBD1, SART3, HBS1L, PRKD3, ATP5F1A, VIRMA, ACIN1, ECM1, UCHL1, RANBP2, RBBP7, ABHD10, KRT72, EMG1, APPL1, RPS18, IQGAP1, SURF4, ARPC5, DDX3X, RAB1A, NDUFS1, ARHGAP5, EIF3K, CAPG, PFDN2, SELENOI, DHX9, DERPC, LSM2, JAGN1, HNRNPH3, AP1M1, NSFL1C, SMC1A, ATP6V0A1, ARPC1A, TWF1, SNRPC, SUPV3L1, OSBPL8, EIF4H, CARHSP1, CNOT2, NAPA, CTNNA1, VCP, EPS8L2, SPRR2F, LTF, GFPT1, UBE2K, PCBP1, ARFGAP2, CSTA, PSMC3, WDR1, EIF4A3, PPP1CB, FASTKD4, KRT3, METAP1, MARF1, DSC1, HSDL2, LAMP1, PRPF8, KRT83, HMGA2, SLC25A10, RPS27A, VTN, LY6G6C, CBX3, MSI2, MTHFD1, EIF4A2, PGK1, CNOT9, CCT3, ANXA11, LMO7, ZNF326, NIT2, SERPINA9, IDI1, ACLY, MYH6, SPATS2L, PUS1, PPP1R3A, ERC1, NCEH1, ARG1, EIF4G1, PCCA, NPC2, GRHPR, CAND1, TRIM71, PSAT1, ERH, SYAP1, SND1, RPL26, TXN2, HINT1, SUCLG1, HP1BP3, SH3GL1, PKP1, VAC14, H1-1, SEPTIN10, CRABP2, SEC61B, RPS16, RBM14, SCGB2A1, GPI, HCFC1, SLC35E1, KRT38, COPZ1, MARS1, GLUD1, S100A2, VPS4B, PRMT1, PRMT3, GSTP1, KRT17, CSTF3, ILF3, GORASP2, ILF2, RBM8A, IGLL5, GCN1, PDPR, DDX23, AP3M1, HNRNPUL2, ZC3H7B, IL36RN, EEA1, CHMP4B, TBCB, PNMA3, KRT81, PFKM, GPNMB, UBAP2, SEC24D, EIF2B4, HNRNPC, LRRC47, CNOT12, TMED2, PSMD6, HSPBP1, RPS19, LGALS3, RPL23A, GANAB, TPRG1, DCD, SKIC3, SLC3A2, HBA1, PSMD11, SRP68, SRRM2, STAU2, GNB2, PRRC2C, CYB5R3, GSPT1, GRK2, WNT1, THRAP3, SEMG2, LSM3, MKRN2, PITPNB, PPP1R12A, ACACA, BPIFB1, ANXA4, TBCA, ESYT1, CLIC1, UACA, RPS20, AGT, CIT, DDX1, ROCK1, GRPEL1, PRSS3, YWHAG, HMGB2, RACK1, SF3A3, H1-5, KPNA3, HAT1, RAB5C, NUP155, EBNA1BP2, CALB1, KHSRP, ZW10, EFTUD2, ATXN2L, RAB3D, RPL23, KRT6A, MPO, ERLIN2, SLC25A3, PREB, ITGAV, NIN, PICALM, TRIP4, PSMC1, KRT36, CCAR2, CFL1, SRP72, RPS13
Column: pr3c00506_si_003.xlsx-gRNA_vs_Scr_8H-Gene

Paper: PMC10804885 (part 1 of 5)
